Source: Rummagene, which extracts columns of genes from supplementary tables. Genes are given as human symbols even where the study used another organism, and not in the table's order.

Genes (7): UQCRFS1, SURF4, OCLN, TXNDC5, EIF3E, GNB4, FECH
Column: 3395.nxml-T-Gene_symbol
Caption: p values of 0.043 (Fig. 6A), 0.026 (Fig. 6B), and 0.036 (not shown), respectively (**Table III**)  Verified differentially abundant proteinsShown are a subset of putative profile proteins verified in targeted MS/MS experiment with a p value <0.1GNB4UQCRFS1EPP1TXNDC5EIF3EOCLNSURF4RP27A

Paper: PMC2690491
